Paper: PMC11416680
Gene lists read by software from the paper's tables and supplementary files (Rummagene). Names were converted to human gene symbols, whatever the organism studied; row order is not kept.

Column: mmc3.xlsx-Sheet1-Overlap_of_protein_phosphorylation_inhibited_by_ASP3026_ASP_and_alectinib_Ale_in_crizotinib-resistant_CR_mice
Genes (79): ACTA1, ACTA2, ACTN3, ADAM9, AFAP1, AHNAK, ALK, ANXA2, ARHGAP35, ARHGEF5, ASAP3, ATP2A1, AXL, CA3, CAVIN1, CBL, CD99L2, CDCP1, CDK1, CDK17, CEP192, CKM, DDR1, DMD, DNMBP, DOK1, DPYSL2, EEF1A1, EML4, EPB41L2, ERBB2, FLNB, FNBP1L, FRK, FRS2, GAB1, GAB2, GPRC5A, GPX3, GSK3A, GYS1, HARS1, HRH1, INPPL1, KISS1R, LASP1, LAYN, LDHA, MYH1, MYH13, MYH2, MYH4, MYH7, NAXD, NCK1, PALM2AKAP2, PEAK1, PGAM1, PGM1, PIK3R2, PIK3R3, PKM, PLPP6, PRKCD, S100A10, SHC1, SHC2, SHC3, SLC25A5, SLC25A6, SPTBN1, SRL, SYNPO, TPM1, TPM2, TRIP13, TTC4, WASL, YES1
